Paper: PMC10535929
Source: Rummagene, which extracts columns of genes from supplementary tables. Genes are given as human symbols even where the study used another organism, and not in the table's order.

Column: viruses-15-01935.nxml--Phase
Caption: evolved to co-opt and control the host cellular machinery is via hijacking the UPS (**Table 3**)  E3 ubiquitin ligase interactions in HIVNefNEDD4UnknownE6APVpuCD4SNAT1PSGL-1VpxVprUNG2SMUGDicerTERTVifSTAT1STAT3
Genes (20): KRT5, UBE3C, HLA-E, KRT3, SELL, MARCHF8, ICAM1, HERC5, IRF3, CDH5, HLA-C, ALCAM, PECAM1, UHRF1, TICAM1, IRF7, CLEC2B, CD86, HLA-B, ID2

Column: viruses-15-01935.nxml--Viral_Protein
Genes (10): NEDD4, STAT3, SGTA, TERT, SLC38A1, CD4, UNG, DICER1, SELPLG, STAT1
